Paper: PMC8648784
Source: Rummagene, which extracts columns of genes from supplementary tables. Genes are given as human symbols even where the study used another organism, and not in the table's order.

Column: 41598_2021_2806_MOESM3_ESM.xlsx-TCGA_APC_mut--Hugo_Symbol; 41598_2021_2806_MOESM3_ESM.xlsx-TCGA_APC_mut--Gene; 41598_2021_2806_MOESM3_ESM.xlsx-TCGA_APC_mut--SYMBOL; 41598_2021_2806_MOESM3_ESM.xlsx-TCGA_APC_mut--HGNC_ID
Caption: Supplementary Information 3
Genes (10): S1PR4, DISP2, TAF1A, RNF43, ADGRL1, AMER3, BRAF, ZAP70, ERBB3, FBXL15
